Source: Rummagene, which extracts columns of genes from supplementary tables. Genes are given as human symbols even where the study used another organism, and not in the table's order.

Genes (8): ARMH3 BAG6 BCR GSE1 HDIP1 IMMP2L NUP214 UPF3A
Column: main.nxml--Hgene
Caption: output scores of FusionAI, still uses can reduce the false positives. For better understanding, **Table 4**  Selection of common fusion genes between FusionAI and other tools based on the FusionAI score including validated fusion genes for the user’s informationABL1DOCK4SLC44A4UBBP4KCNIP2SMAD6XKR3RP11-446N19.1LRCH2CDC16RP11-680G10.1ORC6GSE1

Genes (10): ABL1 CDC16 DOCK4 GSE1 KCNIP2 LRCH2 ORC6 SLC44A4 SMAD6 XKR3
Column: main.nxml--Tgene

Paper: PMC8892011
